Paper: PMC7070547
Gene lists read by software from the paper's tables and supplementary files (Rummagene). Names were converted to human gene symbols, whatever the organism studied; row order is not kept.

Column: nutrients-12-00276-s001.docx-0-Gene
Caption: Click here for additional data file
Genes (6): CCL2, PCK2, LPL, GAPDH, NRF1, IL6
